Source: Rummagene, which extracts columns of genes from supplementary tables. Genes are given as human symbols even where the study used another organism, and not in the table's order.

Genes (5): CD44, TFF2, PLAUR, PROM1, KIT
Column: scrt340.nxml--Marker
Caption: cancer cells share cell surface markers with other cancerous cells and several SCs [28]. Table?**1**  Cellular markers that may contribute to lung cancer stem cell propertiesCD44CD133CD117CD87SPALDH

Paper: PMC3854767
